Paper: PMC5940380
Gene lists read by software from the paper's tables and supplementary files (Rummagene). Names were converted to human gene symbols, whatever the organism studied; row order is not kept.

Column: oncotarget-09-21141-s002.docx-1-Unnamed_1
Caption: numerous genes involved in adherens junctions, ECM-receptor interaction, cell adhesion molecules and focal adhesion (**Table S1A**)
Genes (7): ACTN1 DIAPH1 EGFR MET RAC2 ROCK1 VCL
